Gene lists read by software from the paper's tables and supplementary files (Rummagene). Names were converted to human gene symbols, whatever the organism studied; row order is not kept.

Genes (53): ABCA5, NR1H4, ADH4, EEPD1, CAV1, SOD1, MVD, FDPS, SQLE, ERLIN2, JAG1, ACTG1, LGALS3, S100A11, SEC14L2, ECH1, TNFRSF12A, TP53INP1, CHKA, PTCH1, TTC39B, FABP5, ANTXR2, SCD, EPHX2, ABCA8, LBR, ANXA5, PLSCR1, FADS2, MBTPS2, NSDHL, GNAI1, LPL, ABCA3, ANXA13, PLAUR, PPARG, GPX8, ERLIN1, DHCR7, CPEB2, ERRFI1, ABCA12, HMGCS1, TREM2, GSTM2, TRIB3, ETHE1, STARD4, ACAT2, MSMO1, ADIPOQ
Column: Supplementary_Data2.pdf-0-Unnamed_0

Genes (50): ACSS2, SC5D, ABCA7, STX5, NFIL3, GPS2, HMGCR, GNB3, SIRT1, LAMTOR1, PLTP, ALCAM, PLA2G10, SERPINA12, FGF1, SREBF2, GLDC, ATXN2, HSD3B2, PRKAA1, TMEM97, LDLRAP1, CES1, NR1H3, DHCR24, EBP, CBS, APOA1, ATF5, ABCG4, CLU, SCAP, PCYT2, NAXE, CYP51A1, HSD17B7, CXCL16, ACADL, NFKBIA, PDK3, LDLR, APOB, CD9, SHH, ARV1, IDI1, NR1H2, FMO5, FASN, FDFT1
Column: Supplementary_Data2.pdf-1-NIBAN1

Genes (44): VEGFD, IGF2BP1, CHIA, TMPRSS11E, EREG, HTR1D, APCDD1L, SFTPC, LIPK, PEBP4, NAPSA, GJB3, ABCA3, CYP4B1, VSIG2, AQP4, HMGA2, CRTAC1, CLDN2, MS4A15, SFTPD, ADGRF4, AGER, COL11A1, PGC, KLK11, GRIA1, SFTPB, GGTLC1, KRT6A, PIGR, PLA2G1B, HABP2, LY6K, CYP2B6, ADH1B, SCGB3A1, TNNT1, C4BPA, KRT16, GFRA1, C16orf89, CACNA2D2, KLK6
Column: Supplementary_Data2.pdf-3-Unnamed_0

Genes (40): TMEM132D, ENAM, PADI1, PLA2G12B, PLPP4, F11, SFTPA2, SCGB1A1, WIF1, RSPO2, PAX7, FAM133A, PCSK2, MUC16, LRP2, GKN2, TMEM132C, DMBT1, ABCC8, HMGCS2, SFTPA1, PRMT8, IL36RN, CD300LG, SBSN, SLC14A2, PCDH15, C7, SLC26A5, STUM, LHFPL3, MUCL3, CPB2, FGF5, GFRA3, LGI3, CLDN18, LPL, SCGB3A2, SCTR
Column: Supplementary_Data2.pdf-4-NR0B2

Paper: PMC12512528
